Paper: PMC3511832
Source: Rummagene, which extracts columns of genes from supplementary tables. Genes are given as human symbols even where the study used another organism, and not in the table's order.

Column: CDI2012-582352.pdf-0-Gene
Genes (8): IRF5 IRF7 STAT4 TLR9 TNFAIP3 TNIP1 TRAF6 TYK2
